Source: Rummagene, which extracts columns of genes from supplementary tables. Genes are given as human symbols even where the study used another organism, and not in the table's order.

Genes (28): AICDA BIRC5 TLR4 BLNK SCARB1 BIRC3 ICAM1 IL17C PRF1 JAK3 FOS TLR2 MAP3K3 MAP3K7 CCR3 TNFRSF10A PARP4 ABCA1 IL7R IL6R ABCC4 IFNAR2 IL21R SOCS6 FADD CASP9 TBK1 IL17A
Column: pone.0083745.s006.docx-0-Gene
Caption: detected by BTL in the discovery phase were included in the phase 2 analyses. **Table S3**  Risk estimates and posterior probabilities of having an effect larger (smaller) than 0 of the SNPs included in the validation study that are in common (or in high LD) with those detected in the discovery study by BTL. (DOCX)  Click here for additional data file

Genes (47): FAS BCL10 TICAM1 CASP8 IL15RA TAB2 MAP2K4 TLR2 BIRC5 CD5 TBK1 IKBKB ABCA1 CFLAR TFF1 NFKBIA IL6R AICDA IL2RA IL17C FASLG IL17A RELA OPRD1 ALOX5 CXCL8 TMED7 ICAM1 AKR1C3 SCARB1 IRAK2 PRF1 IL21R CD80 TRAF6 IL7R CTLA4 MASP1 FADD ARHGDIB PARP4 NOS2 CD4 H2AX ABCA7 CD2 CASP3
Column: pone.0083745.s005.docx-0-Gene
Caption: and non-genetic variables and detected an optimal subset of 59 factors, including 56 SNPs (**Table S2**)  Relative variable importance for the polymorphisms selected by AUC-RF in the total population. (DOCX)  Click here for additional data file

Genes (48): FADD CD180 PRF1 TBK1 CASP8 FAS SOCS6 CD2 BCL3 MAP2K4 FCGR2A MAP3K14 WWP1 RELA TMED7 BCL10 MAP3K7 MS4A1 BCL6 BIRC3 H2AX RIPK1 IL21R CD4 TLR1 IKBKB CASP9 SLC20A1 UBE2N LY96 ULBP2 IL7 TIRAP NLRP12 IRAK2 BLNK NFKBIA TRAF5 GATA3 IL17A JAK3 IL2RA AIRE CD80 SOCS5 AICDA HDAC7 TOLLIP
Column: pone.0083745.s007.docx-0-Gene
Caption: an optimal subset of 93 variables related to BC, 90 of which were SNPs (**Table S4**)  Relative variable importance for the SNPs selected by AUC-RF among the non-smoker population. (DOCX)  Click here for additional data file

Genes (27): CD180 IL6R TBK1 MAP3K7 PRF1 BLNK BIRC5 CCR7 IL2RA CASP8 ABCA1 IL7R IL17A CXCL8 IKBKB LY96 CASP3 CD80 FAS CCR3 FOS CASP9 RELA IL15 AICDA TNFRSF1A IFNAR2
Column: pone.0083745.s004.docx-0-Unnamed_1
Caption: models yielded p-values <0.05 for 17 of them (of a total of 32, see **Table S1**)  Genotype distribution among cases and controls and bladder cancer risk estimates for the SNPs with p -values <0.05 obtained in the single marker analyses. (DOCX)  Click here for additional data file

Paper: PMC3877090
